Paper: PMC10154360
Gene lists read by software from the paper's tables and supplementary files (Rummagene). Names were converted to human gene symbols, whatever the organism studied; row order is not kept.

Column: BPA-33-e13118-s003.docx-0-Gene_target
Caption: RNA and protein screening assays of brain extracts, a group of nine genes (Table **S2**)  Table S2 ISH probes  Click here for additional data file
Genes (8): CCL5, CXCL10, GFAP, IRF7, ISG15, OASL, PECAM1, STAT1
